Paper: PMC9992472 (part 1 of 3)
Gene lists read by software from the paper's tables and supplementary files (Rummagene). Names were converted to human gene symbols, whatever the organism studied; row order is not kept.

Column: 41467_2023_36735_MOESM7_ESM.xlsx-SOX11_ChIP_in_IMR-32-Unnamed_12
Caption: mesenchymal SH-EP NB cells for which parental cells do not express SOX11 (Supplementary Data **4**)  Supplementary Data 4
Genes (2141): CHMP1B DHRS13 CDAN1 DMRTA1 CCDC88C RLIG1 SP3 FOXB2 MRPS23 GPR84 TEX26 ZNF576 CLCN7 GAL DENND4B VOPP1 MMD UBQLN4 ZNF623 KDSR KIF22 SSMEM1 KANSL1 JAGN1 SYT11 NBEAL2 PRKAB2 ACVR1B TCF7L1 NUP62 KANK4 PIGC ANKRD33B BCL10 ZNF326 IRAK1BP1 CFAP418 CEBPG POLR1H ERI2 PTMA CCND1 SIAH3 SRSF7 GPATCH8 MYL12B SUSD2 TBPL1 RND2 SLC16A9 DLG1 ZNF564 RPL3 OR4N2 LDHB ABRACL ZNF747 BOD1L2 PRMT2IP NEFM NFE2L1 CEP57L1 PITPNC1 HPD SYT16 GPHN RGS8 FEN1 CREM OSBP2 ALDOA ZNF814 CDH22 SMARCC1 TGIF1 RASL11A PITPNM3 TOP3B SORCS2 MRPL30 GTF2IRD1 EEFSEC R3HCC1 APC BTF3L4 RBM28 RPL38 TMEM209 LAMB1 DMRTB1 B3GNT5 TNPO1 MIER1 BMS1 SREBF1 CCDC97 SLC20A1 SCG3 HSPH1 C21orf58 PIM1 CCDC14 OSBPL1A GLI2 NUDCD3 ZKSCAN1 SERBP1 COL4A1 MPND GTF3C2 ZNF544 TMEM222 SKIC8 CCT7 SREK1IP1 RTL6 ZER1 SF3B6 B3GALT5 CLK3 PPP2R2A ZCCHC4 ATP1A1 ANKLE2 TNFRSF21 CUZD1 MAP3K3 WFIKKN2 TNKS2 DSTYK LUC7L3 PEF1 HSPA12A RASAL2 ZNF397 TRMU TJP1 CILP2 ERI1 SLC17A6 STX11 RIN1 KCTD14 C19orf25 RARA EIF1AD BCAT1 ZNF562 CLVS1 PTPN21 ABCB10 DUSP26 G6PC2 YBX2 MRPL15 PRDX6 SCARB1 SERTAD2 MFSD11 ISL2 ZNF417 NARF SECISBP2L PAIP1 HOXD9 ZSWIM6 CCNJ EPS8 NUMBL B4GALNT1 FLNC CCN4 ZNF569 SSRP1 TMEM258 CTNNA3 AGK USP8 ZNF581 PLXND1 ZNF367 RUSF1 RBM4B MEX3B PSMC4 GALNT13 PSAPL1 CRB1 TDP2 TRIB2 SEMA7A KEAP1 FAM3C EDC4 ATP2B4 HIPK3 PEX13 MFNG COX16 TPTE PPP1R18 TGFB3 ZNF598 RPLP1 TBC1D2B COP1 RTN4 SLC1A7 GTF2H5 HNRNPD USP42 EXO1 ZFAT REXO4 IGF2BP1 TACO1 MAZ COG7 ALG3 MAML3 BRWD1 SGF29 PHF21B PPM1D DENND1A LMNB1 ISCA1 THOC5 HTRA3 RO60 TUBB ANAPC15 CSRNP2 PIK3C2A EOGT CCDC33 EFNA3 FAM220A MCRIP1 OSBPL7 CCDC179 PHLDA3 FBXO32 ANKRD60 PUM1 ZDHHC24 TMSB15A PHLDA2 DYNC1I2 ILF3 CILK1 RAD54L2 MAT2B MVP STAT5B PTPRK RNF115 MEGF9 CCR10 NUDT5 TRIM71 RAB8B PLEKHG4B GSK3B ADAM17 SLC30A8 MTR RBBP4 LPAR5 JTB CD2BP2 DCT FRG1 SSH2 E2F6 C1orf198 PDE4B PIAS3 CACHD1 REC8 KCTD13 SPAG5 ZNF609 ELK4 GSPT1 LYPD6 ANKS3 ZDHHC14 ZNF692 BYSL ONECUT2 ZMYM5 XTBD1 PDE10A DNAJB4 NOP16 SLC39A14 BEND5 SCRT1 NME6 NES TMEM41B MFSD1 SNRPA NUFIP1 MIDEAS DCAF8 ZNF292 CDCA7L TRDMT1 MLX SRD5A3 USF1 SMARCA2 DUS1L MDM2 PMVK DDX31 HSPB1 PDGFRA CDC42EP4 SART1 GFM2 KCTD5 TIMP3 USO1 DNAH14 PELI2 ZNF142 PSMB7 PRAM1 EFCAB7 RSPH3 POLG TNPO2 AP4E1 DET1 GCDH PDXK KCNN3 FKBP5 METTL18 PARL WDR76 MRPL47 FKBP4 LRP8 ETV6 SEC61B KRTAP3-2 DIAPH1 NLE1 GREM2 SDK2 SFT2D2 YWHAG ZBTB8B ZFYVE27 SPRY3 PAQR6 HS3ST4 PRICKLE1 SLC4A8 CHAT TRA2B SRCIN1 SPTBN2 MRPL27 FKBP7 RPL29 MADCAM1 LAMP1 POLL GCNT2 ESR2 TACR1 TRPM7 SUPT7L DTWD1 LIN9 B3GALNT2 PDE2A COQ4 IFT74 SSBP3 PKM TBC1D19 NR2F2 PARP12 IP6K2 STX18 MRPL38 ELAVL3 CPPED1 MARCHF1 TRIM41 MSL1 CEP68 CORO2B CGRRF1 PGM1 RPL11 PKN3 MYO16 KMT2B RUSC1 PSEN2 PBK ZMYM1 ANP32A UQCRC1 ETV3 MAP1B SINHCAF GPANK1 CLEC16A HAND1 CTDSP1 AMN1 POLR2A YWHAQ ZNF92 GABPB1 MARCHF5 IL6R TRIP4 CXXC5 DDX55 RMDN1 USP30 ZBED4 THUMPD2 RPSA EIPR1 FMNL2 ZNF595 METTL2A TOB2 MRPL42 PLXDC2 TUT1 MDK H4C8 RAP1GAP2 EZH2 TBX4 RMDN2 PTP4A3 APTX TCAF1 SMAD6 PCYT1A SIPA1L2 TLNRD1 NUCKS1 DHX15 ENTREP3 ZNF33B TBCA VWF PPP1R37 EYA1 GNB1L RBM15B NEK3 SOS1 MTCL3 ATOH8 ZNF428 CCT8 SPTBN1 SYNDIG1 SFXN2 WSB1 DPYSL3 PPA2 USP10 BAZ1B SIAH1 ARHGEF1 DNAJC9 PAK1 MRPL48 GSTP1 MARCHF6 HES6 ZNF593 CCDC188 KBTBD2 JMJD1C SPAG9 APLNR THAP7 XPC TULP1 ZNF416 LRRN1 ADRM1 FAM81A TIMELESS ZNF335 PWP1 NEK4 MAPK1IP1L CCT4 NCAM1 ARNT2 NELL1 SCPEP1 WDR74 UCHL1 EPC1 TSSC4 TDG MARCKSL1 MRPL3 PEAR1 RNF7 RAD1 C15orf40 VGLL4 BPI EIF4G2 HS3ST3A1 GOLGA1 CNOT8 PIGW SPTLC1 CARD11 MTHFD2L GAA AMZ2 AFG3L2 C10orf88 SMC3 ZNF180 ERCC1 MRC2 KCNN1 GYPC NDUFB2 ARPP21 ZNF358 S100A2 FBRSL1 DZIP3 ZMYM4 ZNF524 MTERF4 CHRNB4 B3GNT6 LDLRAD4 IFIT5 FZD2 DCUN1D4 DHX30 SLC35G2 MAN2C1 SMTNL2 REPIN1 PARP6 MKRN2 PET100 CAPRIN1 SMUG1 ATG10 PIK3R1 PDE5A CHST8 CCDC57 MACROD1 FBXW4 HNRNPAB GEN1 SLC6A15 FAM181B MED9 GNGT2 DNM1L VSX2 ECRG4 MRPL40 MTMR6 ARF6 HILPDA TARBP1 PRR11 GEMIN7 UGGT1 FCAMR KCNT2 MEX3A BIRC6 PTPRO CCDC43 DISC1 CRHR1 PRSS38 KRR1 PARD3B SLC39A13 IPO7 CDC73 NR2C2AP MKI67 POGK DUT SLC38A6 TMEFF1 ADAR PEX3 DUSP12 NCAN TMEM187 SLC44A1 ZFP69B EYA2 FH SDC1 ATG5 GDF9 WBP2 TRIM8 ZNF32 EPHX4 NOLC1 LAMTOR2 TFAP4 EIF2B5 KDM3A EIF3A CYB561A3 TOR1AIP1 TP53I3 H4C4 KIF26B PLXNA1 POMK ABCA5 MEX3D NHLH1 ICE2 RTTN CELF1 ZNF773 C17orf75 STX4 CEP41 TMC7 AKT1 USP1 SNX27 SGO2 CNIH2 TMSB10 EIF4E3 DHX40 DNAJC10 RSAD1 STK24 VSNL1 ACYP2 ZNF410 MRPL55 PRDM11 PALB2 DMAP1 ZNF764 PYURF PTGFRN SMAD2 TMA16 ZNF621 SRRM4 LYSMD2 SRSF11 WDR5 DCLRE1B CHD2 GRHL2 MROH8 RAB25 MYL6 TEFM ASH1L EIF2D UCK2 UBE2L6 VANGL2 VWCE CHMP2A ZKSCAN7 LGALS3BP PDZD7 MPC1 VPS25 TAF12 COPS7B ZFP82 SMYD2 GUCY1A1 MEF2A RACK1 SLC39A11 KHDRBS1 SETBP1 TEAD2 PCBD2 SRSF10 GTF3C3 TAFA3 RPIA BMP10 AP3M2 FUS ATXN7L2 SNF8 SNRPE SHISA3 EXOSC8 KCNH2 SERPINC1 LMO4 DENND5A MMADHC CYP20A1 TRIM33 LINS1 ARPP19 CEP83 PLEKHA6 JMJD4 IREB2 EVI5 LRP6 SLC38A2 TOB1 SHF E2F3 PAPOLA ITLN2 BNIP3L FASN TMEM237 EGFLAM BCL7A ACER2 QTRT1 ATR NUP54 KCNN2 SMAD1 RESF1 SNX24 RASGRF1 KIF18B SLC13A4 FAM20B RGMA FGFR2 DHRS12 PRAG1 ZSCAN31 UBC RRP15 BCAT2 MDM4 DPP7 HSF2BP RFX7 CFAP126 ERLIN1 FADS2 ZNF618 VPS35L MAD2L2 MRPL1 GOLIM4 ZSCAN12 PWWP3A RPL10 ZNF329 CCNE2 ACOT11 BAHCC1 RPS29 NFKBIA CHAMP1 NDUFV3 CORO6 OPRD1 PRDM4 MOB3A G6PC3 SGK1 AMER3 MCMBP OTULINL USPL1 KALRN CLPB SORL1 NUCLEOLIN BTAF1 COQ7 HABP2 TMEM70 CCDC88A INTS5 SIRAL2 DPF1 NINL DEPDC1B SMG8 VASH2 GREB1L ALK C14orf93 XPR1 ANKRD30BL OGDH ATF7IP CBLB PPP4R3A UGDH RPL5 ZNF880 MRPS14 ZBTB1 CACNA2D4 TEX14 CMKLR1 HS6ST1 MTBP ARID1A NCOA3 RBM34 AP3B2 ATXN7L3B GPN3 ZMPSTE24 ZBTB7B NDUFS7 POU2F1 GLDC EEPD1 UHRF1 SLC39A9 FAR2 OGT HNRNPH3 VAPA DHX9 FAM240A CSDE1 TSEN15 TIFAB SNRPC SEMA5B PABPC4 ANKRD36 C1orf35 ST6GAL1 EPM2A TLE5 PPIA ZBTB45 ELF2 ATP6V1H GAP43 KMT5B ADNP CCDC137 CARHSP1 ARID4B ANTXR1 CRLF2 EVX2 RPS21 NUP42 MUS81 ADPGK ZNF143 KIF19 PLEKHO1 LRRC40 HACD3 KCNH8 DLST MRPL12 GIN1 IER5L HNRNPA1L2 TBC1D9 FZD1 SMARCAD1 CDK18 AKR1A1 CCNL1 TNRC18 MAEA ARID2 TTC4 NCS1 MRPS11 PARD3 COIL APPL1 ZNF786 ZNF184 YTHDF2 COA7 TWIST1 IFI35 RCOR1 CCAR2 REX1BD NRSN2 VRK1 FAF1 CDK2AP1 GPT2 NDUFA6 GLT1D1 RPS12 DIP2C SLC12A7 NDUFC2-KCTD14 ZNF846 COQ2 SSPN ANG ACER3 PSTPIP1 TMEM242 ELMOD2 NREP IGDCC4 CCDC3 COX20 GATA3 KIF13A TATDN3 PRKAR1A ACSF2 PAAF1 SEPHS1 HYAL2 FAM53B IGSF3 AK4 INTS15 CD300A CERS2 CERS6 ARAP1 VARS1 ZNF460 UBE2Q1 XRN2 ERG CENPF DNTTIP2 ADCYAP1 DDX20 GTF2I CHD1L LMO1 PYGO2 IFT81 DDX3X ZNF506 ADCY5 ANKRD33 PHGR1 ZMIZ1 SOS2 SIN3A RBBP6 NDRG4 PRMT7 CA4 NCF4 TTC21B ZNF627 TOP1 TRIM24 MPZL1 COG2 CIB1 ANAPC11 USP3 PRDM8 GOLGA8B MMAA ALDH1B1 MIDN FBP2 CCDC66 TBCD ANKRD40 MVK SLC22A4 SH3BP2 DHX32 PFKFB2 STK25 CFL1 PRDX5 ECHDC1 SIPA1L3 PGAP4 TEX10 RPS27L BCL2 FAM174B CIPC CBFA2T2 ETNK1 ARID3B RELT FSCN1 ZIK1 DOCK7 ADK POLR3E ZNF286A H2AC25 SNRPF CBY3 MRPS26 ISLR2 PKP1 RCCD1 C8orf88 IL1RAP ZBTB5 OTUD7B STMP1 PUS10 HPCAL1 SFRP1 SELENON CDKN2C RPL6 RASL11B PKHD1 MANEA CEP63 BTBD17 INTS3 RPL36 EIF3D FAM53A KIAA1614 GCOM1 PIMREG UQCC6 ATP8B1 TBKBP1 PHACTR4 SNRNP27 TEAD1 ACTB INKA2 COA6 YJU2 XKR7 NAA20 DHRS7 HMGB2 SENP6 CYBC1 SMARCD2 CENPL RNF11 ZBTB17 RAN LIMD2 SLC27A5 SF1 DCAF17 GJA8 PPM1H CD5 ZNF678 METTL2B KATNAL1 HSP90AA1 LRMDA COG1 SPRED1 KRTAP10-12 SLC35B1 DRC8 DCAKD CYP4V2 YBEY IER2 PREX1 SCRN1 PPP4R2 GDI2 CYP2J2 PROS1 PBRM1 GAPDH MCL1 CXCL12 HEXIM1 ZNF718 PPIF HINT3 NCBP1 LCE3E USP32 SSTR2 RPP25L INO80B PYY TLR5 CCDC40 MORF4L1 CAV1 ILF2 ANGEL2 MPP3 PDCD4 ITGB1 CABP2 NTRK1 NRP2 MPHOSPH10 SLC16A1 SH3GLB1 SKOR1 DENND1B EEF1AKMT1 TSTD2 TMEM68 EIF4A2 PPP1R8 RPS6KA2 SH2B2 TMEM131L TOX2 LBX2 FBXO22 SCRIB ACAD9 MCFD2 PPP6R1 CMTM7 ZNF837 SRRT MRPL24 TIAL1 ARL5B CFAP20 PLXNA2 TRIP12 RPS14 CCDC83 TNR RRM1 CAB39 RNF216 L3HYPDH LRRC49 ARID1B STIP1 PPP6R3 PTBP2 KIF21A COXFA4L2 CCDC90B PRKAR1B ZNF451 SCAF4 TRMT2A FTSJ1 ALG10 COPS2 RIMS3 TNNI1 SULF2 MAB21L1 RIMBP2 EPB41 PRRC2C RASA1 CALM1 HNRNPL INTS12 PRR5L CSRNP3 PRTG CNPY3 NAGLU KCNIP1 DLX3 LRRC9 TMEM250 DUSP18 RPL7 MTDH HHIPL2 HMGXB4 EFTUD2 PPP3CC USP47 SLCO1A2 PCBP2 TRIM37 HMGN1 EDARADD GKN2 APOLD1 LRRC10B DOK2 STT3B ASCL1 NCBP2 SERPINH1 MRPS16 ATRIP RPL10A INSM1 ASS1 SHLD2 PRORP GFRA2 ZNF497 FAM171A2 UBTD2 SH3BP5 DCP1A TONSL DBF4B PRIM1 PACRGL CACNB3 DDX23 EED CWC25 SRI NASP UQCRFS1 PANX1 LBR SPSB4 C12orf57 BCL11B COL25A1 RNF38 CEP120 AMPD2 DHCR24 ZNF766 SH3GLB2 PCGF1 NCOR2 PRSS12 MRPL39 PHF23 MED23 ITGA1 TMEM132A MC4R ADAM22 MACROH2A2 SFPQ IPO13 SCD CDC7 CHD7 SLC38A1 SLC39A1 SCAND1 NDUFAB1 MGST2 ADRA2A TRAF6 H2BC8 PDE8A PEMT PAFAH2 ATF3 ZNF608 SYNCRIP PLXDC1 SMAD7 ADCYAP1R1 MFGE8 RHCG KCNJ18 ING1 PSD SECISBP2 RHBDD3 CBX3 CENPP YEATS2 RCOR3 CDKN2AIP MCM7 CNR1 NAA16 RBBP5 CIT VMP1 ZSCAN2 HDGFL3 MPP7 KLHL20 H2AZ2 NOG NARS2 BDH1 ANKRD13B BCL11A MAGEC2 ZNF775 SOX4 PHLDA1 DIDO1 ELP6 ATP5MC2 C1QL1 PRPSAP1 ZNF805 SEPTIN9 RNASEH1 ANKRD50 ZFP91 PAPOLB FANCC CRKL PNRC2 BAZ1A SPRED2 ENOPH1 ADSL DOC2B HSPBAP1 EMSY TMPO SDHAF1 MBOAT2 PICALM SASS6 IGDCC3 TIMM29 HK2 ALDH7A1 INTS4 CDK5RAP3 ZNF48 PRKAR2A CDH24 E2F5 NEUROD4 TMEM79 BEND3 PIK3C2B MAP6 PHF14 CD24 HDGF PRR14L PGM2L1 EBF3 GNG4 ZNF280D KLF7 CCDC91 ADAMTS2 ZNF84 H2AZ1 NFE2L2 PXDNL IGFBP3 NFIB ZSCAN22 UBE2D2 ZNF43 SKIDA1 NOP14 CLOCK CTIF ZBTB35 NOTCH2NLA KCNU1 UBE2D3 PDSS2 UIMC1 TYW5 ELAC1 DUSP1 ERBIN YWHAZ DNA2 C7orf33 PPP1R15B CTNNB1 ZNF324B ATF4 GABPB2 ADGRL2 FRMD3 NIN ZFAND3 ENY2 EXOC5 MAD2L1 SCHIP1 MAGOHB RSRC2 EDN3 RUNX1T1 MND1 HMBOX1 TCF3 RFC1 PGRMC2 DHFR2 SLCO5A1 CPSF1 BAZ2B EFCAB12 GPR161 PHF10 GTF3C6 LMNA SLC11A2 TEF SNAI2 ELK3 AARS2 ZNF687 INTS14 SLC29A3 ANO6 ZNF140 DECR2 KIAA1958 PARP16 HEXIM2 SLC39A3 ZNF827 SETMAR ATP2B2 CPSF3 EIF3F GYG1 GGTLC1 SLC25A29 DAP KRTAP19-8 THOC1 HINT1 FAM168A F3 MATCAP2 CPEB1 ZBTB8A BCL2L14 LNPEP NFATC3 GARS1 CCDC177 C4orf36 TP53BP2 PPM1L CNTLN YBX1 KCTD2 CLN6 RPL12 GAMT GBX2 MYO1B RIF1 CALM2 MRPS18C MRPL16 TBL1XR1 N4BP2 TP53I11 COBLL1 MN1 CYP7B1 RFK WDPCP AEN CSPP1 KLF4 UMAD1 MAPK11 NOP58 AP5S1 MSI2 GNL3 STOML1 UBE2M LRR1 ZNF300 PRR4 EIF5 CLTC DOLK NHLRC3 PAK2 CLNS1A ZNF8 GBA1 GADD45A NKIRAS2 KPNA2 RCN2 NAV1 SLC6A2 COQ8A SKA3 ACTL6A METTL8 TIPIN MTF2 PIK3R3 USP39 KANSL2 GZF1 CUEDC1 TMEM43 TMEM127 GLTPD2 SREBF2 ETF1 VCPKMT ATAD2B METTL13 PRDM5 CRTAP CYB5D2 SLC3A2 SMIM12 RFC2 NCBP3 ZNF384 MBTD1 ZNF547 RNF44 CLIC4 KNOP1 LZTS2 TMEM69 HEXB SRSF6 RP1L1 CHKA SNRPD1 VPS36 PRPF4 NADK2 TRA2A NEURL1B CNDP2 CUEDC2 SSBP2 OAZ3 BRSK2 SARDH HNRNPH1 ZKSCAN2 USP35 HMGN2 HNRNPK RBFOX2 NCOA5 UBAP2L ROR1 CCNY RNF130 LEPROT DBP CDH5 TRIB1 RALYL GLCCI1 CHSY1 SMURF2 ADAM12 SNRK FAM171A1 ING5 MLLT11 FLOT1 RPTOR SPOP BRF1 ZC3HAV1L STARD13 STAG1 WNT3 SRC CNTN2 STOML2 CR1 SKA2 GALNT17 PLCB4 SCEL SMOX CPLX2 KCNH1 SLC6A6 TUBG2 NKX1-1 STX2 ZNF606 H3-3A SLC35A3 NDUFAF1 PUM2 CAND1 METTL9 ST6GAL2 PRCC SEMA6A LPAR3 PXT1 CDC14A LRRC59 HMCES SYNM CKAP5 FCRLB SNRPA1 DNAI4 PIGL FXN MYB DPYSL2 LDAH CCDC190 DCAF10 CCNG2 ZCWPW2 TXNRD1 CCDC200 PYGO1 PLPP3 KIF15 ERI3 SPEN FBXW8 PSMD3 TTI1 RBPJL ST20-MTHFS DCAF7 UTP3 GOLT1A LATS1 DRAP1 RGS2 ARHGAP39 USP46 KLC2 GLIS1 KLF13 FNIP2 CDK5R1 C14orf132 SHD BICD1 GPRC5C PRRC2A DDX42 GPATCH1 TCF4 C11orf58 RAB30 ACVR2B TUBA1B PFAS TET1 BIRC5 HSD17B3 PSMA4 PLXNB1 IGF2BP3 ZNF446 PAIP2 IRF2BP2 LFNG MSI1 NDUFS5 HNRNPA0 WDR36 PDE4DIP CACYBP FILIP1L DUSP7 ARL14EP ZNF695 CENPU ZNF625 GATAD2B PFKFB3 NOL7 NUF2 SF3A3 PSD3 WARS1 CAD LEMD2 RSF1 SRD5A1 OTOS RAI14 HIPK2 LRRC37A CACTIN CLCC1 ZNF749 HUS1 DDX1 TRAPPC3 CREB1 EEF2KMT ZNF107 BSN ST8SIA2 TSPAN11 TMOD3 NSFL1C ALG10B RGS9 SUMO2 MYO7A ANAPC7 IDH2 CHRM5 LRFN4 NOL11 GOLPH3 ANO8 TLE6 MMUT CPEB3 LZTR1 TGIF2-RAB5IF TFPT SMARCE1 DTL CEP95 SPNS1 RPN1 CCDC77 SYMPK SMYD3 SYNRG RCOR2 SHARPIN GALNT2 UFC1 U2AF2 DPY19L4 CDH6 COPS4 NFASC CDC42SE2 USP5 SCRT2 TRIR POLR3B BCL2L1 TTYH2 RPS7 SCRG1 PPP1CB RPAP3 TMBIM4 PHF12 TMC5 DECR1 BBS10 XRCC5 RPRD1A CDKN1B PJVK PPIL1 PDIA4 CCR7 ABI2 CHGA ZNF549 UBB CTXND1 H2BC9 NUP155 HMGXB3 MAP10 SAXO1 VPS72 BZW1 PDE4A CRMP1 PSMD14 MISO1 TCF12 KDELR1 RPS26 URB2 NUAK1 CBLN1 PIK3R2 HMGA1 DUSP6 SH2B1 APH1A POLD3 FAM78B CBX1 NXF1 DCXR GVQW3 FNBP1L RHOT2 FGD6 PGAP1 CITED2 NTNG1 CGGBP1 FOXN4 CSNK1E ATRNL1 STMN1 ACBD4 PHC2 MROH2B YPEL1 FJX1 HRH2 GALNT8 SPRYD4 HSPA9 L1TD1 ULK3 ABCC3 BLOC1S6 SLC6A17 HES1 NSD2 CSTF1 E2F7 CST7 RELN ITM2C CHD9 SERPINE2 HHAT PLAUR NBAS SEMA4C LRRC15 CCDC112 G3BP2 TIMP2 CLXN CAPN7 GTF3C5 PROC STRADA THAP12 RASGRP3 SIRT4 LUC7L BOLA3 CDK6 PLEKHM3 ORMDL1 NAV2 APEX1 KPNB1 RHOBTB3 PIN4 ASNS RPS19BP1 ZBTB7A ENOX1 SH3BP4 IPO8 POLR2C GH2 VPS45 ZNF668 DIO2 POLR2M CNOT6 TMEM101 MYCN TXNDC15 TSN SETD4 ZZZ3 TMEM41A SCOC USP15 THOC3 ZNF691 KMT2D SPC24 PLIN2 ZC3H6 GINS3 SURF6 TLE3 MRPS31 SRRM2 CDC42EP3 USP17L25 CD248 NUDT15 TSKU TNS3 HNRNPUL1 GGPS1 TOMM20 ACCSL SRSF1 ZNF273 CLNK CNBP GIPC2 SELENOH ZNF74 LRIG3 FCN1 CSGALNACT2 CPSF6 LRRC8B TPK1 FAM174A IPPK EARS2 FBLN1 OR1Q1 AQR PIK3CB NEK6 ZNF76 HNRNPDL PTPRF RBMX PSMF1 AP4M1 ABHD13 GJC1 KDM5B EDC3 WDR31 MRPL44 C1orf216 BORCS5 TUBA1C NR2F6 TTLL7 HNRNPU AP3S2 MEF2D TUT4 ABCA1 LOXL1 TADA1 ETS2 ZNF648 PGBD2 TTLL1 RPS20 THNSL1 SRSF3 KIRREL1 SRP9 ATP1B1 SUGT1 DCTPP1 RALGDS LZTS1 FAN1 RNASEH2B TMEM97 CNN3 NKAIN1 NDUFAF5 PCBP4 ATAD2 FAM227A DNAJC25-GNG10 DHX33 MYOG BPTF SETD6 RHOBTB1 GADD45GIP1 IGHMBP2 PYCR2 VDAC2 SLC6A5 DHX8 LOC124900467 SH2D6 PSMA1 IVNS1ABP CD9 YLPM1 ZIC3 UCP2 C18orf21 IKBKE ACBD6 ZCCHC3 TM2D1 MDC1 ATL1 TSPAN9 ANTXR2 DCP1B SNAPC3 H4C16 SOAT1 IER5 MIS18BP1 REV1 FAM219B PHB2 MARCHF7 ARHGEF17 NUP160 ESRRG ENAH TGFBR3 HS1BP3 BNC2 ANP32E NDC1 RBL1 METTL25 LAPTM4B SLC33A2 CCDC50 DDX46 ZNF554 CEP170 TIA1 ZNF565 INTS2 CDIN1 PPIL3 C2CD5 COX18 CSRP2 GORASP2 CAMSAP2 ADGRA3 MXRA5 CREBL2 FGGY STX16 GIT1 COQ5 WNT9B NME1 ORC6 RAD52 SEMA4F COPS8 BID SH3RF1 PROSER1 KIAA0586 NRAS SF3B1 ZNF195 KCNG1 CSE1L XYLB MTPN RPL18 DDX5 TARS2 CD276 UBAP2 NACA FOXK2 ZFP62 KDM2B TBC1D13 SVIL SLC47A1 RPS3A SLC39A6 ITFG2 CYP27C1 CCDC182 QPRT CLMP MFAP4 TM6SF2 IGSF9 IGF1 GDF5 ELOVL5 ZFP90 SF3B2 LRRC32 ANGEL1 CTSE NME2 H4C2 CBX2 ADAM11 UBE2J1 BMPER PPP1CA TIMM13 FAHD1 CCT2 KLHDC8A RPL27 CABLES1 ERAP1 ZNF3 MXD1 ACTR3 FADS1 RAI1 PARP1 LDB1 SPSB2

Column: 41467_2023_36735_MOESM7_ESM.xlsx-SOX11_ChIP_in_IMR-32-Unnamed_13
Caption: mesenchymal SH-EP NB cells for which parental cells do not express SOX11 (Supplementary Data **4**)  Supplementary Data 4
Genes (2137): HRH2 TET1 HMCES SKIC8 PDE10A LRP6 BTF3L4 URB2 SRSF6 CCDC188 FAM219B PITPNC1 HSPA9 SORL1 STARD13 PAPOLB ATAD2 CBLB LDLRAD4 ADAM17 BRF1 C10orf88 BCAT1 SMUG1 HS6ST1 RPL10A ANP32A ILF2 TEX10 PSEN2 ZSWIM6 SDHAF1 UBE2L6 ALDH7A1 SRSF10 CHKA ZNF621 ATF3 ZMYM4 RCOR1 ETS2 ZNF627 CIB1 PUS10 CBX3 IGFBP3 GTF3C3 CFAP20 SYNCRIP KRR1 CCDC90B ZNF618 NHLH1 PRMT2IP SKA2 CLCN7 SEMA4F RIMS3 ZNF668 KATNAL1 SRSF1 COQ5 KIF18B FKBP7 ANGEL1 SLC38A1 ZNF292 RBBP5 RCCD1 PLIN2 ZNF416 RBMX FAM20B CRKL NRP2 HSPB1 SPSB4 DZIP3 GTF2H5 CLK3 C14orf132 PRAG1 PHLDA2 SLCO5A1 RAN SFPQ SETBP1 HNRNPDL ZNF581 TMEM41A SIAH1 MYCN DHX15 ARL5B LCE3E LOXL1 REV1 CA4 PFKFB3 GORASP2 ADAM12 EIF1AD TRIM24 CDC7 PIK3C2B RPS26 SCD CDH6 TUBA1B CYP20A1 CNIH2 GLIS1 AMER3 SCHIP1 CTNNA3 RUNX1T1 H3-3A HNRNPH3 SMIM12 DLG1 TXNDC15 ENY2 ADCYAP1R1 CRHR1 CTNNB1 HNRNPH1 ZNF280D NDRG4 USP32 TNPO1 GPANK1 ZSCAN12 PSMD3 ZBTB5 TCF3 GEMIN7 DBF4B DUSP7 HABP2 HSD17B3 PRKAR1B PIAS3 CGRRF1 CPEB3 MACROD1 MADCAM1 CNPY3 FAM171A2 TNPO2 RAI14 H4C16 HILPDA TUBA1C GNL3 SLC11A2 PRTG SLC33A2 PGBD2 HMGN1 U2AF2 PHF14 NCOR2 CACYBP MMUT PLEKHG7 CERS2 G6PC3 RPL10 MCRIP1 EPS8 CCDC14 SH3RF1 NKX1-1 SMARCC1 ATOH8 GAP43 ATP1A1 SLC27A5 SLCO1A2 GPATCH8 LRRC10B RNF115 IER5L CGGBP1 CD5 ZNF487 CARHSP1 DUSP1 TBPL1 FRG1 TRIM8 USP39 ADRA2A TNRC18 ZFP90 ZBTB7A CRB1 EIF2D CERS6 HHAT MRPL55 VCPKMT TGFB3 HIPK3 LAMTOR2 EEF1AKMT1 TFPT SRRT COX20 TMEM131L CPSF1 UCHL1 ING1 AFG3L2 PHF10 BAGE ANTXR2 PIK3CB TMEM209 RASGRP3 LMO1 SNRPC RESF1 FEN1 LAPTM4B ARPP19 PFAS CSRP2 DENND1B ARHGEF17 PLEKHA6 MRPL40 DDX5 LRP8 DHX30 KIAA1614 NFE2L1 CBX1 NCBP3 SLC6A15 XPC MCM7 TMEM242 USP8 AP3M2 TBKBP1 POLR2C CDAN1 KRTAP19-8 ZNF564 ZIK1 TIMM29 YBX2 LRRC59 VMP1 FSCN1 CCDC112 CCDC43 MYO1B ELP6 ZNF76 PANX1 DNAI4 PSAPL1 POLR2M CTSE PARP6 ATG5 EIF2B5 MEF2D KLC2 NEK6 SMYD3 CCR10 KALRN DCP1A PIK3R3 BCL2L14 FAHD1 DMAP1 BIRC6 GDF9 TBCD MRPS26 THAP12 IFT74 SFXN2 IGSF3 METTL2B USO1 TGIF1 BCAT2 ASCL1 FADS2 ATP6V1H PPP1CA ZFP82 CLTC EEPD1 NADK2 ZNF595 HEXIM2 GPRC5C ARID2 CDKN2AIP ADCY5 VPS72 FAM227A MFSD1 SNX24 TMEM101 ZNF428 PEAR1 ULK3 MRPL39 INTS12 EED ANKRD30BL TUT4 GLDC DSTYK TNR GALNT13 ZNF837 CHAT TRPM7 RPS20 MPP7 SRCIN1 VPS35L ZBTB35 SOD2 MMADHC H4C2 PPIAL4D BCL11A GABPB1 GYPC VASH2 FNIP2 CCT2 ZNF180 CCDC3 BTBD17 REX1BD INTS4 SAXO1 CD9 TIMP2 C11orf58 CTIF ING5 FGGY MTMR6 GUCY1A1 PTBP2 POLR2A C18orf21 PPP1R37 GPATCH1 NFE2L2 STX16 ZNF143 YPEL1 ST6GAL1 UBC LRRC40 MUS81 CHD1L PRICKLE1 CLN6 NUP160 E2F6 TMEM97 PHB2 IRAK1BP1 GADD45A LAMP1 BZW1 SUPT7L BORCS5 COA7 ARHGEF1 ATF7IP H2AZ2 EVX2 EIF4E3 GNGT2 DBP COQ8A PJVK PRKAR2A SPRY3 HNRNPD TTC4 BEND5 PAK1 NCAM1 RPL18 TUBB MRPL12 ZNF549 FKBP4 GREP1 TUT1 EPHX4 ZNF33B ATXN7L3B PACRGL EIF4A2 LRRC15 NME2 MIDEAS IPPK DNA2 NUP54 SGF29 WDR76 ANAPC15 DUSP12 ORC6 ITGB1 CCDC91 MRPL3 TMEM127 ACSF2 RPS27L MIS18BP1 ANKRD36 FOXB2 ZNF195 FGFR2 TMEM187 VOPP1 KIRREL1 CACNA2D4 SMARCE1 PEF1 BAZ1A SDC1 GIT1 BCL2 ISLR2 HAND1 SLC6A17 DCLRE1B SSRP1 INTS14 ZFAT METTL8 BID ANKRD33B FILIP1L ADRM1 ZER1 LRRC49 FJX1 EMSY GPHN SCARB1 PCYT1A RAB25 MRPL42 LYSMD2 RNASEH1 SREBF1 CDC42SE2 HNRNPA1L2 MPZL1 TDG PROS1 AQR CHRM5 CXXC5 GAA ZNF814 RIMBP2 MMAA PDGFRA SLC39A3 SH2D6 CCNG2 FBP2 GDI2 MAPK11 TMC5 RELN GLTPD2 POLG ATP1B1 ALG10 ELAC1 FBXW4 DENND4B RALYL SOX4 IFI35 TMEM79 MTDH MCFD2 TNFRSF21 PRR4 ETV3 UBE2J1 GPR84 CEP120 GCDH HINT3 IGF1 IRF2BP2 SH3BP5 ZNF766 RNF130 SNX27 MYL12B METTL9 RTN4 PSTPIP1 PDIA4 TOB1 FOXK2 GPR161 WDPCP COBLL1 RELT SENP6 ZNF773 GZF1 SPAG9 ZFP91 ICE2 KCNG1 RPN1 PIGC FBXW8 CENPU WNT3 RPTOR B3GNT6 AKT1 FLOT1 SLC6A5 NEUROD4 TBC1D19 ROR1 CSE1L SPRED1 FANCC BMS1 HSPA12A MAZ WARS1 CIT THOC3 RSRC2 NME1 CPPED1 CDC14A FAM174B NDUFC2-KCTD14 APEX1 MAP6 NRAS RPS21 SMARCAD1 CST7 LFNG SH3BP4 FBLN1 ZNF606 ILF3 ATP8B1 CYP7B1 XTBD1 MANEA DPP7 SYNM AP3S2 RASL11A H2BC9 AMN1 TACR1 ZBTB7B NFIB L3HYPDH GALNT2 COPS2 TAF12 DMRTB1 HMGB2 MRC2 PRKAR1A QPRT RAP1GAP2 DDX3X ENOX1 RAI1 ZNF107 CNDP2 PPP1R15B VDAC2 ATF4 NUCLEOLIN ZNF48 RPS19BP1 IFIT5 GTF3C2 DUSP18 AP3B2 RUSC1 CDK5RAP3 GINS3 SPTLC1 TADA1 METTL18 MPC1 CBLN1 GJA8 CREBL2 CREB1 SRSF7 PTPRF NIN HSPH1 TLR5 TRDMT1 TMEM250 KLF4 NUMBL MBTD1 MTERF4 CNTN2 ZNF687 MSI1 C14orf93 CCND1 ZNF609 USP15 AK4 KIAA1958 MKI67 FLNC CDIN1 ZBTB8A ARF6 TIMELESS TSTD2 HMGA1 DCAKD TACO1 DTL ENOPH1 COIL APH1A ZNF367 STAG1 DMRTA1 OSBPL1A RBM15B SUGT1 TEFM OR4N2 MOB3A ITLN2 FH ST8SIA2 NDUFA6 PYCR2 LBR EXOC5 ATG10 RASAL2 SREBF2 LEPROT AEN PKM GAPDH KLHL20 SETD4 KMT5B SIPA1L2 MRPL27 SUSD2 SMC3 NUDCD3 CCDC177 MFAP4 ACTB CLOCK ZKSCAN2 TMEM222 MFSD11 EIF4G2 MAP1B SNRK SF3B1 GH2 INSM1 TMEM68 FAN1 PRSS38 ZNF569 TXNRD1 DDX1 GRHL2 NDC1 HACD3 KPNA2 GIPC2 THNSL1 FASN PIGW SGO2 TBC1D9 NUDT15 MLX CEP41 MRPL47 ZNF747 GFM2 ATL1 MROH2B ANO6 MEX3D BLACAT1 ZNF827 PGAP4 GNB1L NXF1 TMEFF1 POLR1H ARNT2 UGDH MROH8 KLHL23 DUSP26 DHX9 RPLP1 KIF13A SYT16 SH3BP2 GCNT2 WDR74 SERPINH1 DAP CSRNP3 SRRM2 ABCA1 SLC30A8 QTRT1 PRAM1 HMGXB3 PUM2 MACROH2A2 RFC1 SECISBP2 REPIN1 ARL14EP PCBP4 MYO16 BCL11B PPP6R1 EIF3F SREK1IP1 RHBDD3 POLD3 IPO13 SLC39A14 RARA PABPC4 MORF4L1 ESRRG PDXK DHCR24 CSDE1 LYPD6 AARS2 MDM2 STAT5B CACTIN C1orf198 ZNF598 WBP2 JMJD1C TNNI1 ZFP69B TOP3B GOLGA1 SMARCA2 GLT1D1 SLC3A2 SORCS2 FAM53B BOLA3 CDKN1B DCXR CAMSAP2 ZZZ3 ZDHHC14 ARAP1 SPRYD4 SSBP2 BTAF1 HMBOX1 COX18 RFK VAPA PLEKHO1 NR2F6 SNRPA1 BCL2L1 GNG4 RAD52 KIF22 G6PC2 MARCKSL1 CNTLN COQ2 XPR1 SMAD2 VARS1 RPL6 GAMT ADAR MRPS18C LRMDA ALDH1B1 ATXN7L2 INTS3 DDX42 OSBP2 SHF RPP25L ERI1 DECR1 SCRN1 RBM4B ZNF84 ACTL6A IPO8 ABI2 PLXND1 NDUFS5 FAM78B ZNF460 ARID3B CRTAP ZKSCAN7 PPA2 SCRT1 PGM1 TATDN3 CSRNP2 DOCK7 SLC6A6 NDUFB2 DRAP1 NCBP2 CITED2 PARP16 ADSL EVI5 OPRD1 ZNF544 MTCL3 ZNF74 STRADA PPP1CB LATS1 RCN2 BAZ2B RCOR2 BRSK2 RGS9 PET100 DET1 KCNN3 ZFYVE27 S100A2 EGFLAM TJP1 CUZD1 SLC35B1 PPP2R2A BRWD1 BPTF SPOP DHFR2 EXOSC8 VRK1 CCDC33 RGMA MEX3A PIMREG FAM168A PPM1L KRTAP3-2 MAD2L1 CDKN2C USPL1 LIMD2 SLC38A2 NOX5 ZNF326 INTS2 RPSA PSMF1 MXD1 NASP CACHD1 ENTREP3 UBQLN4 C12orf57 CDH24 SPAG5 CEP57L1 SRP9 TBL1XR1 ALG3 ATRNL1 PPP4R3A SCNM1 PHF23 PRRC2A IER5 TIMM13 CEP95 FBRSL1 SH3GLB1 ABRACL INKA2 SOS1 E2F5 DHRS12 SF1 MYO7A GOLPH3 GTF3C6 MSI2 PPP6R3 METTL2A RTL6 PDE5A RAB8B ZNF32 FAM171A1 WDR31 GPT2 NLE1 GOLGA8B FTSJ1 ZNF140 COL25A1 ZNF554 DPYSL3 NTNG1 ZNF593 PGRMC2 TP53I3 KLF7 MRPL16 SMAD1 TRIM33 SNRPA CENPP CDCA7L GTF2IRD1 STX11 TRAF6 MEGF9 GATA3 PSD UQCRFS1 DUT EARS2 AP5S1 MFNG GJC1 PSD3 CILK1 PYURF CLXN EIF5 BDH1 NACA C1QL1 NFATC3 PARD3 TWIST1 USF1 TEX14 LPAR5 MIDN CAPN7 NME6 ZCWPW2 CUEDC1 TRIB2 LRRC9 SMAD7 CENPL STOML2 NAV2 TARS2 SMG8 FADS1 RALGDS RLIG1 KNOP1 HK2 KIF15 PYGO2 FNBP1L PIN4 NR2F2 ABCC3 DPF1 PLXNA2 CCDC66 TTYH2 RBFOX2 TFAP4 ZMYM1 C2CD5 THOC1 APC GREM2 RAB30 GYG1 SEPHS1 PTPN21 TNS3 CHMP1B FBXO22 UCP2 ANGEL2 DNAH14 ELF2 FAR2 ZIC3 MVP KLHDC8A SECISBP2L KDM5B KBTBD2 TRA2B CILP2 NCOA3 CPSF3 SPC24 DECR2 LIN9 TAFA3 STMN1 NOG ZNF565 REC8 PCBD2 NOP58 ERI3 PRIM1 HEXB PRCC BAHCC1 KCNN1 PALB2 B3GNT5 PTPRK CCNJ PLXDC1 AMZ2 GFRA2 SNRPD1 SMARCD2 ZNF43 HES1 CBFA2T2 ELAVL3 PPP1R8 PAQR6 UBAP2L PELI2 CYB561A3 RHCG EDARADD SLC20A1 COG1 PIK3R1 DTWD1 ERLIN1 CD24 ONECUT2 CFAP126 ZNF329 LRIG3 SLC16A9 B3GALT5 RPL12 RCOR3 ZNF692 ITM2C PIK3R2 CYB5D2 KHDRBS1 RPL36 ST6GAL2 SYNRG ZNF417 FCRLB GDF5 E2F3 GGPS1 MAD2L2 YWHAZ ZMIZ1 CD2BP2 RBPJL ARHGAP39 OAZ3 RPL11 CPLX2 MAT2B OTUD7B CSPP1 SSTR2 ACER2 CCNY PPM1H RBM28 PXT1 CTXND1 TIAL1 ELK4 BBS10 UCK2 CHD7 PROSER1 COG7 PDSS2 TRIP12 AKR1A1 CEP68 ZBTB17 RACK1 BAGE4 ZFP62 DNAJB4 TMEM70 NFASC SSPN LRR1 SHISA3 IGF2BP1 RO60 FZD1 ARID1A IGDCC3 TMBIM4 KANK4 BAZ1B BMP10 YWHAG SCPEP1 ZNF524 MRPL24 RNF44 USP5 BSN NBAS HTRA3 PDE4DIP HINT1 SURF6 DIP2C OTULINL ZNF775 SUMO2 PRRC2C L1TD1 PLCB4 METTL25 MED23 ZNF718 DCAF8 KMT2B ZSCAN31 FAM174A SLC39A13 USP30 CYP4V2 PLEKHM3 MXRA5 SLC29A3 NUCKS1 CLEC16A FCN1 LEMD2 WNT9B GREB1L MTHFD2L IGSF9 CRMP1 TLE5 DISC1 ANP32E NUP155 HNRNPUL1 CCDC179 IER2 SGK1 VSNL1 CPEB1 SIRAL2 RPS29 KCNH8 ZNF678 SNRPE STK25 EPC1 VANGL2 SPTBN2 CLPB BMPER TTLL1 SNAPC3 FCAMR DLST C4orf36 ANKRD13B COA6 RASL11B C7orf33 LRFN4 TCF4 FAF1 RP1L1 DOK2 LOC728743 CDK5R1 ZNF286A MKRN2 STIP1 IGF2BP3 PPIF UBE2D3 HPCAL1 IPO7 KDSR DDX31 H2AZ1 B3GALNT2 TTLL7 MRPL38 CYP27C1 MAEA TLE6 CCDC137 KIAA0586 NCF4 PDCD4 CLVS1 OSBPL7 CCDC40 WFIKKN2 HDGFL3 LMNB1 MYL6 SCRT2 KLF13 SFRP1 USP17L25 ORMDL1 CSNK1E MND1 DDX23 RRM1 H2AC25 PTGFRN PHLDA3 SH2B1 PYGO1 TP53I11 CD276 NDUFAF5 ZNF608 SULF2 EIF3D CEP83 CD248 ATAD2B SPRED2 CFL1 LRRC8B PDE4A ANO8 NARS2 CENPF CHMP2A SERTAD2 SMAD6 CDC42EP3 HUS1 BNC2 TBC1D13 VPS25 TOX2 SRD5A1 TRAPPC3 MED9 EZH2 TM6SF2 UGGT1 XRN2 CMTM7 ADAM11 TBCA JTB TRMU SLC1A7 RFX7 ITGA1 RHOBTB3 SCEL ZNF184 PDE4B SDK2 SYT11 USP3 TCF12 VPS36 CARD11 SART1 VPS45 RSPH3 ZMPSTE24 HSP90AA1 PAK2 USP1 TEAD1 UBE2M RRP15 TMPO SRD5A3 LUC7L LDHB ATP5MC2 KCTD14 SCAND1 CABP2 BEND3 HES6 CNR1 ATRIP EFTUD2 OTOS C17orf75 YJU2 PUM1 ZNF749 NUDT5 PRDM8 SYMPK SEC61B ISL2 RHOT2 TGFBR3 DPYSL2 KMT2D TCF7L1 PRDM5 ASS1 POLL NAV1 NEBL CCT4 ZNF142 SLC22A4 KCNN2 GEN1 CDK18 C10orf143 ERBIN FRMD3 EDC3 RIF1 RPL29 ZNF562 MEX3B NDUFAB1 USP35 DHRS7 ETF1 EYA2 ADGRL2 CLIC4 NUFIP1 DEPDC1B UIMC1 PTMA GATAD2B NUAK1 YBEY SEMA7A NCS1 EPM2A ABCB10 YWHAQ PCGF1 PCBP2 LBX2 PKN3 HNRNPU TSKU ZNF846 POU2F1 PTPRO PIGL CUEDC2 PPIL3 NR2C2AP TLNRD1 MRPL30 MCL1 KDELR1 NAA20 SH2B2 RMDN1 CCDC97 COX16 POLR3B MRPS31 FMNL2 STX2 HNRNPAB MIER1 ZBTB1 DUS1L N4BP2 STT3B STOML1 R3HCC1 RPAP3 APPL1 DNAJC25-GNG10 NCOA5 HS1BP3 KIF21A ZNF92 ZBED4 TSPAN9 HDGF EFCAB12 EIF3A ZNF273 SLC4A8 LUC7L3 HHIPL2 SH3GLB2 PIM1 DIAPH1 RBM34 DCAF7 SELENOH KIF26B LDAH MDC1 EFNA3 KCNH1 DNAJC9 NAGLU MYB TRMT2A ACOT11 NARF GCOM1 SNRPF PRPF4 MAGEC2 SLC16A1 TIMP3 HOXD9 NUF2 CLNS1A CHRNB4 MAP3K3 SVIL JMJD4 IP6K2 TRIB1 AGK CCDC182 ACYP2 SPEN PXDNL ADNP ATP2B2 SLC39A6 ISCA1 DHX32 SCRG1 DIDO1 CCDC88A DNM1L C1orf216 ELMOD2 PHLDA1 PICALM SLC38A6 RASA1 DENND1A SELENON PAAF1 FAM81A ZNF324B SLC39A9 PPP3CC ZKSCAN1 CORO6 PRKAB2 DHRS13 MATCAP2 TOMM20 RUSF1 MTR LGALS3BP TMA16 XRCC5 NDUFS7 WSB1 ETV6 TOR1AIP1 FAM53A SLC44A1 TMEM41B FAM220A COQ7 WDR36 RPS12 VGLL4 PRDM11 LZTS2 PROC KANSL1 MBOAT2 TPTE ZNF410 NTRK1 ESR2 UBTD2 MRPL44 TONSL SOAT1 GLCCI1 MTF2 CYBC1 SSMEM1 NKAIN1 PRDX6 ARID1B MSL1 B4GALNT1 ADPGK NHLRC3 GTF3C5 CBX2 RPL7 COPS7B CREM ALK CHAMP1 TTI1 ST20-MTHFS TMC7 FUS PHC2 IGDCC4 TEF STX4 BIRC5 SYNDIG1 KCNIP1 DOLK SRRM4 ACBD6 GPN3 GSK3B IREB2 IL1RAP TCAF1 GABPB2 ABCA5 TRA2A CSTF1 COQ4 MCMBP SRC VSX2 ZNF805 SETMAR SRI HPD SASS6 SERPINC1 SMURF2 DDX46 PLEKHG4B RASGRF1 DUSP6 RMDN2 PARD3B RAD1 KCTD2 RFC2 YLPM1 ECHDC1 DCAF10 NEK4 TMEM237 CCT7 STX18 KDM3A ZNF451 LRRC37A KANSL2 SOS2 NREP MAN2C1 DYNC1I2 PHF12 CCNL1 GKN2 CCNE2 ECRG4 MPHOSPH10 CHSY1 ATP2B4 CNOT8 MEF2A TTC21B HNRNPK ANTXR1 MDK CCAR2 GOLT1A OGT HIPK2 TUBG2 PPIA COPS8 CCN4 PLXNA1 RGS8 MC4R UBB PEMT ZNF497 ZBTB45 ADCYAP1 ZNF506 PDZD7 SF3B2 DLX3 MRPL1 BCL7A TSEN15 VWF ZC3HAV1L TBC1D2B SLC35A3 UMAD1 SIAH3 ZNF695 XKR7 KCNH2 LZTS1 ACTR3 HNRNPA0 TIFAB ZNF446 KCNU1 GADD45GIP1 DHX40 TIA1 SF3A3 SERBP1 SMOX ENAH CLNK UTP3 VWCE EBF3 CR1 CLMP CWC25 NEURL1B STK24 TMEM43 PDE2A CKAP5 MAGOHB NRSN2 MMD GAL TMEM69 HSPBAP1 RPS7 PARL LDB1 MAP10 PAIP1 BCL10 DIO2 POMK TEX26 UBAP2 TSSC4 MAML3 TOB2 SSBP3 ZNF397 SHD SEMA6A PAIP2 ZNF786 CMKLR1 TDP2 ACBD4 GALNT8 UBE2Q1 C21orf58 DNTTIP2 FKBP5 ZBTB8B PYY NCBP1 ZNF547 CDK2AP1 DCAF17 RNF38 RHOBTB1 PRR14L NOP14 SCOC CNOT6 UHRF1 PSMC4 CAPRIN1 GIN1 TRIR IKBKE SRSF3 SPTBN1 AP4E1 SLC6A2 CDK6 MAPK1IP1L YBX1 MN1 PIK3C2A RPIA CNN3 KPNB1 SSH2 TOP1 CCDC88C ANKS3 ANKRD33 NOP16 PRDM4 C1orf35 DCUN1D4 PHGR1 KCTD13 TEAD2 SNRNP27 MTPN CDH5 SCRIB ZNF625 PRR11 ANKRD40 SLC25A29 ZMYM5 PEX13 EPB41 KIF19 UQCC6 ARPP21 EXO1 JAGN1 EFCAB7 NBEAL2 SP3 PSMB7 TIPIN NES NDUFAF1 PRPSAP1 ACCSL RNF11 RGS2 PREX1 FAM181B TMEM132A HNRNPL EDN3 DCT ERAP1 SFT2D2 EEFSEC CNBP CALM2 SKOR1 NKIRAS2 CCDC57 DENND5A ZNF3 CDC42EP4 NEFM ELOVL5 CCDC83 NOL11 APLNR RSF1 COPS4 BOD1L2 MPND MGST2 ZFAND3 ALDOA ZNF623 CAND1 SLC12A7 KCNJ18 PITPNM3 SLC47A1 ZNF880 EDC4 SPNS1 ZNF648 PAPOLA ANAPC11 ADAM22 CCDC190 TBX4 HMGXB4 APOLD1 PGM2L1 NUP42 DPY19L4 THOC5 RND2 SMTNL2 AMPD2 LRRC32 PRMT7 PWP1 ANAPC7 TYW5 PLAUR CHGA CEP63 MISO1 CAB39 RTTN MRPL48 LNPEP PDE8A OGDH REXO4 GBA1 ZNF358 IVNS1ABP DRC8 MYOG LAMB1 ZNF300 SLC35G2 MAB21L1 FAM3C DDX55 LMO4 CHST8 PFKFB2 TRIP4 CEP170 MRPL15 DOC2B CPSF6 IFT81 SEMA4C PLXNB1 RAD54L2 PSMA1 SHLD2 TSPAN11 CCDC200 PHF21B COL4A1 CEBPG H4C8 CELF1 POLR3E RNASEH2B IL6R RBL1 ELK3 OR1Q1 ASNS E2F7 GOLIM4 BNIP3L LMNA TP53BP2 POGK ERG CIPC TMOD3 PARP12 ZSCAN2 PMVK EOGT ERCC1 PRR5L CABLES1 UBE2D2 KEAP1 IDH2 C8orf88 ARID4B NSD2 COG2 PGAP1 USP47 CALM1 NAA16 SLC39A11 TMSB15A CACNB3 DDX20 NELL1 ADAMTS2 ZNF764 YEATS2 NEK3 XYLB LINS1 USP42 ZCCHC3 GBX2 EYA1 CCR7 CTDSP1 HS3ST4 HMGN2 ACER3 CCDC77 CAD ZNF576 TMSB10 COP1 SINHCAF CRLF2 SLC13A4 STMP1 INTS5 GGTLC1 PSMA4 PAFAH2 ANG DCP1B ACAD9 USP46 NDUFV3 GTF2I SHARPIN TM2D1 PPM1D ABHD13 C19orf25 MTBP SCAF4 CLCC1 CORO2B PEX3 ERI2 WDR5 SKA3 ETNK1 ANKLE2 LPAR3 ATR G3BP2 GLI2 RIN1 RBBP6 YTHDF2 DHX33 RPL27 RPS14 FXN IGHMBP2 PLXDC2 KCNT2 TNKS2 RNF7 KCTD5 CSGALNACT2 SARDH PNRC2 MPP3 DHX8 SF3B6 PKP1 RPL38 SIPA1L3 BICD1 CHD9 PARP1 SEMA5B ITFG2 TPK1 COXFA4L2 NSFL1C SRSF11 ZC3H6 ZCCHC4 MRPS14 FBXO32 MRPS16 EIPR1 SNAI2 SIRT4 HEXIM1 ACVR1B TSN CFAP418 INTS15 ADK PRSS12 AP4M1 LRRN1 F3 CCT8 TRIM37 TRIM71 HYAL2 SLC17A6 PBRM1 TLE3 HS3ST3A1 TGIF2-RAB5IF CD300A EEF2KMT ZNF335 BLOC1S6 PPIL1 ALG10B ZNF8 PSMD14 H4C4 METTL13 CYP2J2 NOLC1 PPP1R18 NUP62 PPP4R2 PKHD1 TULP1 ZNF691 SLC39A1 FGD6 RPL5 SNF8 CDC73 FZD2 NINL SETD6 RNF216 DNAJC10 HSF2BP THUMPD2 BYSL TARBP1 KRTAP10-12 PHACTR4 LZTR1 SERPINE2 INO80B APTX ANKRD60 FOXN4 SCG3 MLLT11 MRPS11 CBY3 UQCRC1 ADGRA3 ZNF384 SMYD2 ACVR2B RPS3A GSTP1 UFC1 ZDHHC24 NOL7 RBBP4 MRPS23 THAP7 SIN3A CDH22 MFGE8 RPL3 MVK ZSCAN22 DCTPP1 SKIDA1 PLPP3 RPS6KA2 PTP4A3 CCDC50 GALNT17 CXCL12 RPRD1A NFKBIA PBK MDM4 NCAN USP10 CAV1 GSPT1 ANKRD50 RSAD1 C15orf40 PRDX5 PRORP TRIM41
